Paper: PMC8486565
Source: Rummagene, which extracts columns of genes from supplementary tables. Genes are given as human symbols even where the study used another organism, and not in the table's order.

Column: MOL2-15-2801.nxml--Gene_name
Caption: according to the manufacturer’s protocol. The primers used for RT‐qPCR are listed in Table **1**  List of the primers used in RT‐qPCRNCAM1KNDC1TRIM67RASD1ZBTB32CNGB1ZNF154DCDC2BRPL23β‐actin
Genes (9): CNGB1 DCDC2B KNDC1 NCAM1 RASD1 RPL23 TRIM67 ZBTB32 ZNF154
